Paper: PMC12372815
Gene lists read by software from the paper's tables and supplementary files (Rummagene). Names were converted to human gene symbols, whatever the organism studied; row order is not kept.

Column: ijwh-17-2569.nxml-Table_1-Exposure; ijwh-17-2569.nxml-Table_2-Exposure; ijwh-17-2569.nxml-Table_3-Exposure
Genes (9): MMP10, MMP12, MMP14, MMP16, MMP17, MMP2, MMP3, MMP7, MMP9
